Paper: PMC5921755
Gene lists read by software from the paper's tables and supplementary files (Rummagene). Names were converted to human gene symbols, whatever the organism studied; row order is not kept.

Column: 12885_2018_4409_MOESM7_ESM.xlsx-Upstream_regulator-Table_S4_Top_500_upstream_regulators_of_differentially_expressed_genes_in_canine_iUC
Caption: upstream regulators associated with these DEGs are shown in Table 2 and Additional file **7**  Table S4. Top 500 upstream regulators of differentially expressed genes in canine iUC. Predicted activity based on gene expression values in canine iUC relative to normal bladder. A z-score > 2 indicates activation, while a z-score < − 2 indicates inhibition. (XLSX 17 kb)
Genes (173): IFI16, GATA4, RELA, TP53, TRAF6, MAP2K7, IL1A, PLG, PDGFB, SGK1, TLR8, PPRC1, TRADD, NOD2, KLF6, PRKD1, EGF, TAL1, PTGS2, TNFSF13B, MAP3K1, PTPRJ, CXCL12, CXCL10, VEGFA, ERBB2, ARHGAP21, IL7, CD14, IL17A, PF4, TGM2, IL33, SNCA, PIK3R1, TLR3, MYD88, IL17C, FOXM1, ACKR2, IL32, TBX2, MYBL2, RBL2, RAF1, DUSP1, NFKB1, MAP2K3, TGFBR2, EGFR, TLR9, PTGES, TET2, CD40LG, PTGER2, THRA, CCL5, TAB1, CSF1, CCL3, ZFP36, TLR4, FOXO1, HGF, DNASE2, CXCL2, TICAM1, MAP2K4, BNIP3L, RBL1, MAP3K8, TYROBP, SRF, IL10RA, TNFSF12, S100A9, IL6, RPSA, FN1, IL18, S100A8, RNASE1, ETS1, IL17F, BCL10, CSF2, IRF1, ADA, MIF, KDM5B, NUPR1, NFATC2, CEBPB, AIMP1, TNF, IKBKE, INSIG1, IL1RN, C3, EIF2AK2, JUN, PRKCA, IL22, DYRK1A, TAF4, CD3E, IL2, AKT1, E2F2, HAND2, E2F1, MITF, IL1RAP, MRTFA, SYK, STAT1, CAMP, HEY2, MAVS, TLR7, TLR6, ADORA3, RAC1, PLA2G4A, DOCK8, HMOX1, DICER1, PRKCE, HMGB1, IRF5, TLR5, RIGI, TNFSF11, STAT2, IRF3, RNASE2, CLEC7A, MOG, GNAI3, NOTCH2, IFNL1, CXCL3, E2F3, MEF2D, RB1, NCR2, KITLG, IL12B, PGF, TLR2, ELAVL1, IFNG, IKBKB, CORT, CCL2, SAA1, SAMSN1, TBK1, FGF2, SASH1, TNFAIP3, MYOD1, IL23A, RABL6, KDM2B, IL1B, STING1, FABP4, CCND1, NR3C1, IL37, MAPK3, ADCYAP1

Column: 12885_2018_4409_MOESM3_ESM.xlsx-upregulated-Table_S2_Top_500_up-regulated_differentially_expressed_genes_DEGs_in_canine_iUC
Caption: iUC cases when compared with normal controls with a q-value < 0.01. In total, 25**3**  Table S2. Top 500 upregulated differentially expressed genes (DEGs) in canine iUC. (XLSX 26 kb)
Genes (335): SLC39A4, NOS3, SUSD4, HSH2D, HNF4G, CDKN3, TXK, MASTL, ADGRF1, DSG3, IL1A, SEMA7A, SLC10A2, SLC17A8, DMBX1, PTPRT, TMEM92, ANKRD53, SOX9, MMP13, FABP3, CFAP107, SFTPD, NQO1, RRM2, ADGRF4, KCNIP1, DDIAS, PAX8, IGSF5, SLC6A14, RNF208, CSF2, FYB1, UBE2C, NEK2, KCNK13, BIRC5, LYPD2, LAMA3, JCHAIN, TNF, PIGR, LIPG, FOXA2, DTL, BCL2L14, RASAL1, TMEM74B, KRT80, PTPRZ1, DUOX2, APOOL, LRRC63, CCL5, RSAD2, EPHA1, APOC1, CLEC7A, EXO1, CXCL8, LRRIQ4, KIF11, SLC4A11, PTGS2, SACK1A, CDKN2B, KIF14, PKD1L1, BUB1, FGFR4, CHCT1, PRC1, ADGRF5, PEX11G, PLBD1, NIPAL2, KNL1, TSPAN8, CCL22, GABRP, SLC16A12, APOBEC1, NUAK2, ALDH3B1, ANXA1, GAL3ST2, EPCAM, CARHSP1, ST8SIA6, TRIB3, TFCP2L1, E2F8, LAMB3, CD55, HJURP, SHCBP1, SPRR3, ISG15, DEPDC1B, IDO1, POU2AF1, NUF2, ENPP3, CST6, CCL17, MAL, ATP2C2, MCM10, SUMO4, S100A5, CHI3L1, MAL2, ELAPOR1, ACOT7, FGFBP1, HAL, CLDN7, CD3E, CXCL10, TOP2A, AGR2, KIF20A, CCL13, SPINK4, CP, CCL20, WWC1, SPC24, CD79A, VTCN1, PLA2G2F, UGT1A6, CDK1, DLX5, VGLL1, SLC5A8, CD3D, OIP5, TFAP2C, EPYC, CHAC1, F2RL1, DMBT1, SOAT2, NIPAL1, DUSP5, BARHL2, MMP9, RAB19, TMC8, PRR15L, FANCM, IL22RA2, TFRC, NCCRP1, DEPDC1, TEX13A, CTSE, ISG20, RPTN, SAPCD2, UPK3A, IL33R, GPR160, TMEM106C, MOGAT1, SLC13A2, TTK, ZBP1, ORC1, DUSP4, CENPA, MACC1, TMPRSS11D, CCNF, RAD51, B3GNT3, CLIC3, ADGRL4, SLC2A9, PADI2, SLC67A1, TSTD1, NDC80, FCRLA, TMPRSS11E, MUC1, DKK1, GALNT3, PLA2G5, ARG2, WNT7A, NCAPG, PRR11, MYB, CDC20, ESM1, GPRC5A, FAM3D, VAX2, RELT, CLDN3, S100A8, AP1S3, ROGDI, GCNT3, SOWAHB, CLEC5A, LURAP1L, MAP4K1, TMEM171, CDH26, NOS1, MMP12, MNX1, DDX60, IGSF23, CCL8, CENPI, SERPINA1, SRGN, SLA, SSTR5, CDC45, DERL3, TPX2, PKP1, SMIM1, C5orf34, SQLE, IGFBP2, STIL, CDT1, MFSD2A, SLC5A9, MISP, BCL2L15, ESPL1, SMPDL3A, REEP6, MIS18A, MMP7, ANO9, RGL3, NOXO1, NUP214, CDH17, CEP55, HORMAD1, RACGAP1, PRAP1, PROM1, RASSF6, GDF15, TREM2, QRFP, TLCD1, KRT14, TM4SF4, E2F2, BARX2, UHRF1, CENPU, CDCA3, ATP6V0D2, KIF15, CDCA5, DHCR24, TFAP2B, PLEKHS1, DCK, HEPH, AREG, KIF18B, MYBL2, ORC6, CX3CL1, KCNK1, UBE2T, ERCC6L, TNIP3, ABHD11, PSCA, TNFSF11, S100A14, TK1, CALHM1, CDC6, HASPIN, TMPRSS13, IRX5, CD70, KCTD14, SGO1, SERPINB11, CRYBG2, MAPK4, DUOXA2, CENPH, PDCD1, KLC3, CD5, CCL4, PRR9, MKI67, CYP24A1, CFTR, GJB4, IL1B, ESCO2, CDSN, MELK, ERN2, CLSPN, MDFI, AADACL3, ECT2, GPBAR1, SLC37A1, DLGAP1, CAPG, PARD6B, F2, CDCA8, PLEKHG6, MUC13, MUC20, ATP12A, MUC5B, CHST4, DLGAP5, CLEC2D, ITGB6, KCNE3

Column: 12885_2018_Article_4409.nxml--Upstream_regulator
Caption: and downregulated DEGs. Extracted upstream regulators associated with these DEGs are shown in Table **2**  Top 30 upstream regulators of differentially expressed genes in canine iUCPTGER2ERBB2Irgm1IL6IL1BCSF2CCND1TP53TNFFOXM1HGFE2F3FOXO1NFkB (complex)IFNGlet-7RABL6JUNIL1AE2fAp1IL22VegfMAP2K3NfkB-RelAERK1/2EGFRIFI16E2F2ZFP36
Genes (22): IL6, ERBB2, IL1B, IL22, PTGER2, ZFP36, E2F3, IL1A, MAP2K3, CCND1, EGFR, FOXM1, FOXO1, E2F2, TP53, IFI16, IFNG, JUN, RABL6, TNF, CSF2, HGF

Column: 12885_2018_4409_MOESM4_ESM.xlsx-downregulated-Table_S3_Top_500_down-regulated_differentially_expressed_genes_DEGs_in_canine_iUC
Caption: changes between normal bladder and iUC samples. Of these, 1007 DEGs were upregulated and 152**4**  Table S3. Top 500 downregulated differentially expressed genes (DEGs) in canine iUC. (XLSX 25 kb)
Genes (338): PCSK2, HLF, AKAP6, TENT5B, NEFM, CDH8, CIDEA, WNT8B, PLPPR5, CMTM5, ELAVL4, ADCY5, SVOP, NEURL1, TACR2, DUSP9, VTN, SEMA3E, SNTA1, KCNC4, CDH19, CA3, CROCC2, TBX5, PPFIA2, ELAVL3, PI16, VIP, MYO18B, PGM5, SMTN, RSPO1, DLGAP3, TRARG1, KCNQ5, MPPED1, PKD2L1, ADAMTS20, AQP4, KCNB1, UNC45B, TMEM151A, CLEC4G, PCOLCE2, NPAS4, ADAMTSL3, ABCD2, PNCK, NEFL, COL19A1, SORBS1, HMCN2, STMN2, COL9A3, PIF1, KCND3, NCAM2, TBX18, CACNA1H, TRPT1, SCN7A, NPHS2, KCNA4, NTNG1, MYH11, TAFA2, SYNM, PPP2R2C, CNNM1, ASPA, SYNPO2, CDH16, GLB1L, DNAJB5, SLC2A4, ASB2, MMP24, COL20A1, KCNJ3, DGKG, SLC18A2, NXPH1, AKAP5, CRISPLD1, SYT4, ANKRD27, SLC6A1, DTNA, KLHL38, DNAJC6, CADM2, KIF1A, PDZRN4, SHISA3, KLF15, CHAT, RBPMS2, RAB3C, CALY, ALKBH3, FAM163A, NMUR2, ARHGAP36, GFRA2, ITIH1, GNAO1, RGS7BP, MYOCD, VSTM2L, CLEC3B, MEOX2, CPS1, MLIP, ADIPOQ, HAP1, SNAP25, PCDH9, DES, ACTC1, PHOX2B, PRELP, DIRAS1, SNCA, CHRM2, HAND1, FBXO40, MB, ALX1, TPM2, MAP6, B4GALNT1, KCNK4, IL36B, PENK, ADGRA1, ADRA1A, GALNT15, TH, BEST1, CYP1A1, CYP2A13, ETNPPL, CADPS, AGT, COL6A6, PHYHIPL, C1QTNF12, STRA8, PHF24, SNCB, ATP8A2, F13A1, ACTA1, MYH3, ADRB3, KCNA1, CNTN1, LY6G6C, LRRC55, FCRL1, PTPRQ, MYOC, CLIC5, GPR158, GFAP, PLPP4, NRK, DBH, DGKB, DMP1, TAGLN, PRDM6, MYLK, SLC5A7, HEPACAM, POPDC1, PTX3, CSMD1, SEC31B, INA, NALF1, MAPK10, PGAP4, PLN, KCNQ3, SDK2, COL9A1, PTCHD1, NPTX1, RGN, MYL9, TRPC3, RGS6, INHA, TRPM3, FLNC, VSTM2A, LIMS2, OR51G2, LDB3, GLDC, ASPNAT, CRB1, AIFM3, SEZ6L2, CCDC60, VIL1, GDAP1, ARL4D, DUSP26, CITED1, SPEG, CKM, DAB1, PEG10, PDLIM3, SBSPON, TCERG1L, EPHA7, KCNA2, ATP1A3, PIRT, LY6H, SORBS2, GDF5, GPR37, CFAP299, DPYSL4, CCBE1, JPH3, LUZP2, STMN4, ZBTB16, SLITRK2, ASIC4, CLDN19, LRRTM4, TMEM182, DRD2, HECW1, CAV3, HTR3A, DPYSL5, CHGB, RAB33A, PRKAG3, NRSN1, CLEC2L, ADAMTS8, B3GALT5, CIBAR2, APOBEC2, ELOVL3, DYNC2LI1, PTH, LRP1B, CA9, IP6K3, SPINK5, SLITRK3, ACKR5, FBN3, JPH2, AADAC, PLP1, TMC3, SLC30A2, COL4A5, NT5C1A, FRMD5, XKR4, IL17B, RNF207, FLRT1, ADGRD1, CNTFR, TNNT2, TRAPPC3L, TENM2, GDAP1L1, CYYR1, BRINP3, CIMIP2B, OPN1LW, CRMP1, FEZ1, MYH1, PCP4, SV2B, NNMT, ST8SIA3, KLK2, COL28A1, GPM6B, TMEM213, FMO2, CDK5R2, SCML2, SLC22A3, LRRTM1, SLC18A3, MPZ, GDF10, MMRN1, GRIK2, POPDC3, MYBPC1, COL4A6, FRMPD4, PTGIS, TENM1, S100B, SLC35D3, LINGO2, ASTN1, SLC22A2, GAL, ATP1A2, TUBAL3, ACTN2, LY6G6D, FAM13C, NALCN, FGF5, CEMIP, EGF, FSTL5, SLC4A3, PLPPR4, HAS1, OTOS, NRN1, ACKR2, TBX4, RASL12, CACNG2, ERFE, LRRC4

Column: 12885_2018_4409_MOESM1_ESM.xlsx-Sheet1-Unnamed_1
Caption: (Thermal Cycler Dice Real Time System; Takara Bio, Shiga, Japan), as described previously [20, 2**1**]  Table S1. Sequences of the oligonucleotide primers used for quantitative PCR. (XLSX 11 kb)
Genes (6): CHST4, S100A14, AGR2, PIGR, ADGRF1, TBP
